Gene lists read by software from the paper's tables and supplementary files (Rummagene). Names were converted to human gene symbols, whatever the organism studied; row order is not kept.

Genes (18): BGN MMP13 UBE2C IGFBP3 MMP9 COL3A1 RFC4 LUM SNAI2 ECT2 SPP1 MMP1 POSTN COL4A1 COL1A2 CXCL8 ITGA6 MMP3
Column: BMRI2019-2615921.nxml--Genes
Caption: that were identified by at least five different methods as the candidate hub genes (**Table 2**)  71 genes were identified by 12 differential analysis methods, and 21 genes were detached by at least 5 methodsCOL5A2COL6A3CRABP2CRCT1CXCL1GABRPGMPSIFI44LIFI6IRS1LCN2MMP12MYH11PSCAPTHLHS100A9SAMD9

Genes (18): CKS2 MCM2 COL5A1 PLAU KRT4 VCAN ERBB3 SPARC DLGAP5 KIF14 MCM4 CDKN3 ESPL1 FANCI DTL ASPM ISG15 MUC1
Column: BMRI2019-2615921.nxml--Genes_1

Genes (18): CDH11 CENPF ADH7 CKS1B SLPI THBS2 MCM7 SCEL ANXA1 COL11A1 ANO1 CCNG2 ALCAM MCM6 TTK MCM3 TYMS CXCR2
Column: BMRI2019-2615921.nxml--Genes_2

Genes (17): GMPS CXCL1 CRABP2 COL6A3 S100A9 MMP12 SAMD9 GABRP MYH11 CRCT1 IRS1 PTHLH IFI6 PSCA IFI44L LCN2 COL5A2
Column: BMRI2019-2615921.nxml--Genes_3

Paper: PMC6948276
